Paper: PMC6868034
Source: Rummagene, which extracts columns of genes from supplementary tables. Genes are given as human symbols even where the study used another organism, and not in the table's order.

Column: fmicb-10-02647.nxml--PRR
Caption: by most of PRR families, including TLRs, NLRs, RLRs, CLRs, and intracellular DNA sensors (**Table 2**)  PRRs involved in the sensing of herpesvirusesTLR2TLR3TLR4TLR7TLR9IFI16∗NOD1, NOD2NLRP3AIM2NLRC3RIG-I/RNA PolIIIMDA5DC-SIGNcGASDAI (ZBP1)
Genes (11): AIM2 CD209 IFI16 IFIH1 NLRC3 NLRP3 TLR2 TLR3 TLR4 TLR7 TLR9
